Paper: PMC12864986
Gene lists read by software from the paper's tables and supplementary files (Rummagene). Names were converted to human gene symbols, whatever the organism studied; row order is not kept.

Column: 44318_2025_670_MOESM5_ESM.xlsx-Dataset_EV1-Dataset_EV1_List_of_identified_Epromoter-regulated_clusters
Genes (522): COX6A2, FCHO1, GBP1, SLC39A13, TCEA2, TGFB1, IFI6, METAP1, MTF1, PLAGL2, MYBPC2, GTPBP1, BCAN, LRFN3, DUSP2, ZFAND2A, MIA3, NRBP1, TRAM2, PTDSS2, SRSF2, FEZ1, IFRD2, LETM1, ZNF783, C15orf61, MEF2B, TMEM150A, CD69, TMEM192, DESI1, PMVK, MTUS1, TRIM56, PNRC1, NR1H3, ACTB, SH3BP5, RRP7A, SOD2, HSPA1B, SCARB2, CELA2B, SLC16A3, C2CD4B, AMPD3, CHMP5, RAB1A, HSPB1, TIMP2, IFI16, SEMA6C, TWIST1, ACKR1, RNF149, SHISA4, IL1RN, NUB1, DNAAF1, CX3CL1, FOSL1, PTGIR, METTL9, ERAP1, MPPE1, SRF, PLCL1, IRF1, BCL2A1, RLF, GATAD2B, ABLIM3, NINJ1, MBOAT7, POLR2L, IFIT3, AFF1, SEZ6, TMEM185B, NTNG1, SLC67A1, TMEM52B, TMEM51, POLA2, KIAA1755, RECK, SESN2, RHOG, IDI1, TMEM54, B4GALT6, TLR1, GDPD5, KLHL38, BRSK2, DDIT3, IL32, PLXNB1, DUSP7, TTLL4, TRDMT1, RGL1, SYT12, FAM110A, POLDIP2, UBE2S, ANXA11, USF2, SERPINE1, MOV10L1, CDH24, NDRG2, ABCF2, PPFIA1, PLEKHH1, GPR4, ELF3, MKNK2, ZFAND6, DTX1, SLC25A23, FAM43B, TAF1D, ST14, CSF3, IL4I1, CATSPERZ, GBA1, SLC39A14, SIX5, IL4R, SLC2A6, IRF2BPL, SEMA4A, ARID5A, PPP2CB, TMC6, TRIM22, DDX39B, NBN, FHL3, EPB42, SMTNL2, TMEM11, SULT1C4, HOOK3, CD48, PRPF40B, HPCAL4, GRM4, F11R, CRYAB, KATNBL1, STX12, DNAJB1, DGAT1, REPIN1, CMTM4, GLB1, BATF, PRMT3, LILRB4, DUSP1, TICAM2, P2RX2, TNFRSF10B, PNRC2, VGF, VAMP1, IFI30, SCRN1, CTSS, VASP, HERPUD1, CD22, ZBTB7A, PDP2, CIB4, ARHGEF5, DPF3, TRIM3, SDC4, COXFA4L3, STON1-GTF2A1L, MMP8, HOXD11, RCAN1, SLC7A2, ZFYVE28, TPBGL, LRWD1, MAP3K11, CCRL2, HEY2, CD209, IDO1, CYB5R3, C21orf91, NSMCE2, POLR1B, MIDN, CFB, AADACL3, GSTO2, COLEC10, PPIL4, WDR48, KRTAP12-3, KRT35, APOL3, FRAT2, ERRFI1, MT2A, HIP1R, ZBTB9, PGLYRP2, SCAMP3, ANKRD45, NRGN, UBC, JMJD7, ZNF10, P4HA2, BDKRB2, RAD9A, GRB7, IL18R1, SAAL1, ZFHX2, PVR, CLCF1, BTN3A1, BLMH, MAD2L2, MVD, TNNI3, ADAP1, APOL2, TMCC2, ANKRD2, NHERF1, RASL10A, USP27X, POGLUT1, SERPINB2, CYB561A3, PEX14, ZNF318, EBI3, AGFG2, MFSD11, CSF2RB, CCDC85B, MAPK8IP3, MFSD2A, CEP170B, UPP1, TRIM31, ZNF341, KRCC1, PLGRKT, PNP, SLC17A5, NBEAL2, MT1F, RFC2, PBRM1, MROH2A, CHORDC1, PDZK1, DNAJC28, TATDN2, TAGLN2, ACSS1, SLC35G3, PCDHGA12, SLC3A2, C7orf25, BTG3, MRPL17, MGAT1, IRF9, ZP3, HSPA4L, KRT23, HES5, PGPEP1, HSPA6, YWHAG, DCHS1, IBSP, KRT19, DEDD2, AP2S1, MAML1, AMZ1, ITGB4, SLC13A3, S100A12, LPXN, FOSB, IFT54, ZNF22, USP2, MAP3K5, STC2, VPS13D, IER5L, TRAPPC10, CPNE2, NPTXR, NME2, MAFF, FAM3C, CDCP1, TNFRSF4, CYCS, C3, ISG15, EXOSC4, DGCR2, VPS37D, IFITM3, GOLGA7B, MORN1, NCR3LG1, ZNF862, BCL6B, PHF23, SPINT1, GBP4, KERA, ADAMTS4, BTN2A2, BCO2, CTSO, THSD1, PLLP, CYS1, PAK2, FUT4, ICAM1, GATA5, TMEM95, INPP1, SMARCD1, HSP90AB1, RRAD, HERC6, KLC1, CXCL11, STON2, NFKBIE, UCHL3, FADS3, KCMF1, STIP1, COL7A1, TICAM1, ARFGAP1, NANOS3, PLOD1, LMTK3, ZDHHC1, ABTB1, DMWD, PPRC1, HSH2D, JMJD6, PES1, ITPRIPL2, ANKRD40, SLC5A5, GJB2, RB1, CCDC82, NTAN1, ALS2CL, ZBTB21, SLC44A2, PRRT2, CD177, RASSF5, PKD2, PLIN2, ENTPD1, ACADS, POC1A, RWDD2B, CCL2, XKR6, EHD4, PKD1L1, PPP1R15A, SNAP23, CD164L2, KRT13, STARD10, ADAMDEC1, PIGA, BMAL2, SHANK3, BAX, NUDT18, DNAH10, SDF2L1, TSHZ1, PPP4R2, ITGB3, PLEKHO1, PHC1, MRPL18, ZNF770, SPACA6, ARF1, NCOA5, USP31, CASP7, NIP7, SBNO2, CYLD, GALC, AMACR, G3BP1, CLDN2, SH3GL1, EMD, FEM1A, TLX1, CYP4F11, DPM2, PPP1CC, SIAH2, CDC34, UBN1, CEMIP, FMNL1, PTGES3, SLC2A8, NFKB2, HCK, SLC12A4, ALDH1A2, ZNF768, AGFG1, NFKBID, SH3BGRL3, ZNF264, SIRT4, INHA, SLC25A11, ZCCHC3, CXCR5, BDKRB1, SHISA5, TMEM127, IL1B, C2CD2, TNFAIP2, GPATCH4, STX4, GATM, PLAU, PHF19, USE1, TDRD6, MMP24, GAK, PRR14, SMG9, SDHAF2, WDTC1, RAP1A, ZHX1, COL20A1, STING1, SLC17A9, MYH11, SLC43A3, IRGQ, NOMO3, MPDU1, RPS5, MTFP1, RASD2, ERLIN2, PPIP5K1, SLC27A2, MIIP, MRPL28, GRAMD1A, HES6, EFNA1, ETV3, SCARB1, SERPINB8, B2M, NEURL3, LITAF, DSE, JUNB, CCDC57, SLC19A3, PHLDA3, FBXL16, FEN1, NUAK2, RTN4RL1, TXNDC15, JAK3, AKT2, NFKBIB, PIEZO1, SLC24A5, TLCD1, C1QA, PACS1, RPN1, GCA, PPP3CB, TRNP1, BAIAP2
